Gene lists read by software from the paper's tables and supplementary files (Rummagene). Names were converted to human gene symbols, whatever the organism studied; row order is not kept.

Genes (7): SDHA SDHAF1 SDHAF2 SDHB SDHC SDHD TMEM127
Column: 10689_2010_Article_9402.nxml--Gene
Caption: have been shown to cause head and neck paragangliomas, extra-adrenal paragangliomas, and pheochromocytomas (Table **1**)  Summary of genes, known protein functions and related syndromesSDHDSDHBSDHCSDHAF2SDHASDHAF1TMEM127

Paper: PMC3100491
